Source: Rummagene, which extracts columns of genes from supplementary tables. Genes are given as human symbols even where the study used another organism, and not in the table's order.

Genes (6): COL12A1 CTSL DPP7 ITGB5 PDLIM3 TUBB2A
Column: js9-110-372.nxml-Table_2-Gene_name

Paper: PMC10793787
